Source: Rummagene, which extracts columns of genes from supplementary tables. Genes are given as human symbols even where the study used another organism, and not in the table's order.

Genes (44): AKT1, ALK, APC, AR, ATM, BRAF, BRCA1, BRCA2, CCND1, CDKN2A, CTNNB1, DNMT3A, EGFR, ERBB2, ERBB4, FBXW7, FGFR1, FGFR2, GNA11, GNAS, IDH1, IDH2, JAK2, KIT, KRAS, MLH1, MYC, NRAS, NTRK3, PALB2, PDGFRA, PIK3CA, PTCH1, PTEN, RB1, RET, ROS1, SMAD4, SMARCB1, STK11, TERT, TP53, TSC1, TSC2
Column: ccr-25-0976_supplementary_tables_s1-s6_suppts1-ts6.xlsx-S1-Unnamed_5

Paper: PMC13133610
